Gene lists read by software from the paper's tables and supplementary files (Rummagene). Names were converted to human gene symbols, whatever the organism studied; row order is not kept.

Genes (984): A2M ABCA6 ABCA8 ABCA9 ABCF1 ABI3 ABI3BP ACKR1 ACP5 ACTA2 ACTG2 ACVRL1 ADAMTS16 ADAMTS8 ADAMTSL2 ADARB1 ADGRA2 ADGRL4 ADH1B ADORA3 ADPRH ADRB2 ADRB3 AEBP1 AGRP AIF1 ALOX5 ALOX5AP ANGPT1 ANGPTL1 ANGPTL5 ANGPTL7 ANKRD44 ANKRD52 ANOS1 ANTXR1 ANXA6 AOAH AOC3 AP1S2 APLNR APOC1 AQP1 ARHGAP11A ARHGAP15 ARHGAP18 ARHGAP25 ARHGAP31 ARHGAP6 ARHGDIB ARHGEF25 ARHGEF39 ARHGEF6 ARL6IP5 ARPC5 ARRDC4 ARSI ASPA ASPM ASPN ATIC ATP1A2 ATP2A2 ATP8B4 ATXN7L3 AURKA AXL BAG6 BAZ2A BBS12 BCL2A1 BGN BHLHE22 BICC1 BMS1 BNC2 BOC BTK BTLA BUB1B C16orf54 C19orf38 C1QA C1QB C1QC C1QTNF2 C1QTNF7 C1R C1S C1orf162 C1orf54 C2CD4D C3AR1 C5AR1 C6orf136 C7 CA3 CA5B CACNA1C CACNA2D4 CALCRL CALD1 CALHM2 CALHM5 CAMK1 CAMK1G CARD16 CASP1 CASQ2 CASS4 CAVIN1 CBLN4 CCAR1 CCDC102B CCDC152 CCDC8 CCDC80 CCL13 CCL14 CCL17 CCL19 CCL23 CCN1 CCN2 CCN5 CCR2 CCR4 CCR6 CCR7 CCT3 CD180 CD1B CD1C CD1D CD1E CD200 CD200R1 CD28 CD300A CD300C CD300LB CD300LF CD33 CD34 CD37 CD4 CD40LG CD48 CD52 CD53 CD58 CD69 CD74 CD79B CD80 CD83 CD86 CD93 CDC25A CDH11 CDK15 CDK16 CDO1 CDT1 CDX1 CEACAM21 CENPE CENPF CENPO CERKL CFD CH25H CHAF1A CHN1 CHRDL1 CHSY3 CILP CILP2 CKAP5 CLCN2 CLEC10A CLEC11A CLEC14A CLEC1A CLEC2B CLEC3B CLEC4A CLEC4F CLEC7A CLIC4 CLPB CLUH CMA1 CNEP1R1 CNIH3 CNN1 CNN3 CNOT3 CNRIP1 COASY COL10A1 COL14A1 COL16A1 COL3A1 COL6A3 COL6A5 COL6A6 COL8A1 COL8A2 COLEC12 COPG1 COPZ2 CORIN CORO1A CORO2B COX7A1 CPA3 CPED1 CPQ CPVL CRBN CRTAP CRYBB1 CSDC2 CSF1R CSF2RA CSGALNACT2 CSRP1 CTSG CTSK CTSO CX3CR1 CXCL12 CXCR4 CYBB CYBRD1 CYGB CYP1B1 CYP27A1 CYP2U1 CYRIA CYS1 CYSLTR1 CYTH3 CYTH4 CYTIP CYTL1 CYYR1 DAB2 DACT1 DACT3 DCN DCSTAMP DDR2 DDX27 DDX54 DEPP1 DES DHTKD1 DHX33 DHX37 DIPK2B DKK2 DKK3 DLG2 DNAJC2 DNAJC7 DNASE2B DOCK2 DOK2 DPEP2 DPT DRD5 E2F8 ECM2 ECRG4 ECSCR EDIL3 EDNRA EFEMP2 EGR2 EHMT2 EID1 EIF3B EIF4G1 EIF5B ELN EMCN EMILIN1 EMP3 ENTPD1 ENTREP3 EPB41L2 ERG ESAM ESPL1 EVI2A EVI2B F13A1 FABP3 FABP4 FAM124B FAM13C FAM162B FAM180A FAM229B FANCA FANCI FAP FAS FASN FAT4 FBLN1 FBLN2 FBLN5 FBN1 FBXL7 FCER1A FCER1G FCGR1A FCGR2A FCGR2B FCMR FCN1 FEN1 FERMT3 FEZ1 FGD2 FGD5 FGF7 FGL2 FHL1 FHL5 FIBIN FILIP1L FKBP7 FLI1 FLT3 FMNL3 FMO1 FMO2 FMO3 FMOD FOLR2 FOXF1 FOXF2 FOXK2 FOXM1 FOXS1 FPR1 FPR3 FRZB FSTL1 FUBP3 FXR2 FXYD1 FXYD6 GAB3 GAL3ST4 GALNT15 GANAB GAPT GAS1 GAS6 GAS7 GASK1A GCN1 GDF10 GHR GIMAP1 GIMAP2 GIMAP4 GIMAP6 GIMAP7 GIMAP8 GJA4 GJA5 GLI1 GLIPR1 GLIPR2 GLT8D2 GMEB2 GMFG GNG2 GNG7 GNG8 GNGT2 GPATCH4 GPI GPIHBP1 GPR183 GPR34 GPR65 GPR68 GPR88 GRAP GSTM5 GTF3C2 GTPBP4 GUCY1A1 GUCY1A2 GUCY1B1 GXYLT2 GYPC GZMK HACD4 HAS2 HAVCR2 HBB HCFC1 HCK HCST HDGF HEPH HGF HIC1 HIGD1B HLA-DMA HLA-DMB HLA-DOA HLA-DPA1 HLA-DPB1 HLA-DQA1 HLA-DRA HLA-DRB1 HLX HMCN1 HMCN2 HMGCLL1 HNMT HNRNPA2B1 HNRNPD HNRNPL HNRNPM HNRNPU HPGDS HROB HSD11B1 HSD17B6 HSPA9 HSPB2 HSPB6 HSPB7 HSPD1 HTRA1 HVCN1 HYOU1 ICAM2 ICAM3 ICOS IFFO1 IFNAR2 IFNGR1 IGFBP4 IGFBP7 IGSF6 IKZF1 IL10 IL10RA IL16 IL2 IL33 IL7R ILF3 IMMT INCENP INKA1 INMT IQGAP3 IRAG1 IRF8 ISLR ISM1 ITGA4 ITGA8 ITGBL1 ITIH3 ITIH5 ITM2A JAM2 JAM3 JAML JCHAIN KANK2 KANK3 KBTBD8 KCNA5 KCNMB1 KCNS2 KCTD12 KERA KIAA1755 KIF11 KIF14 KIF18B KIF4A KIFC1 KIRREL1 KLC2 KLRB1 KLRG1 KMT5A KPNB1 LAIR1 LAMA2 LAMA4 LAMP5 LAPTM5 LARP1 LAT2 LAYN LBH LCP1 LDB2 LDLRAD4 LEFTY2 LEPROT LETM1 LGALS1 LHFPL6 LILRA4 LIMS2 LIPA LMCD1 LMNB2 LMO2 LMOD1 LOXL1 LPAR6 LPXN LRRC17 LRRC32 LRRC4C LRRC70 LRRC8C LRRN3 LRRN4CL LSAMP LSM14B LSP1 LST1 LTBP2 LUM LXN LY86 LYL1 MAF MAMDC2 MAP1LC3C MAP3K7CL MAT2B MATN3 MCEMP1 MCM3 MCM4 MCM7 MEF2C MEIS1 MEIS3 MEOX2 MFAP2 MFAP4 MFGE8 MFNG MGP MILR1 MKI67 MMP19 MMP2 MMRN1 MNDA MOXD1 MPEG1 MRC1 MRGPRF MRPS5 MS4A2 MS4A4A MS4A6A MS4A7 MSR1 MSRB3 MTMR6 MTPAP MXRA7 MXRA8 MYBBP1A MYCT1 MYH11 MYL3 MYL4 MYL9 MYLK MYOCD N4BP2L1 NAALADL1 NALCN NAP1L3 NAT10 NBL1 NCAM2 NCAPD2 NCAPG2 NCF2 NCF4 NCKAP1L NCOA6 NDN NDRG2 NDUFS2 NECAP2 NEGR1 NELFA NEXN NKD2 NLRC4 NLRP3 NOL10 NOLC1 NOP14 NOP2 NOP58 NOX4 NPR3 NSD2 NTM NTRK3 NUCLEOLIN NUP188 NXPH3 OGFRL1 OGN OLFML1 OLFML2B OLFML3 OLR1 OMD OSCAR OSTM1 P2RY10 P2RY12 P2RY13 P2RY14 PA2G4 PAICS PALD1 PALLD PAMR1 PARVG PAXIP1 PCDH18 PCOLCE PDCD11 PDE1A PDE1B PDE5A PDGFRA PDGFRB PDHA1 PDIA3 PDLIM2 PDLIM3 PDPN PDZRN3 PEA15 PEAK3 PECAM1 PELP1 PFAS PGR PID1 PIEZO2 PIK3CG PIK3IP1 PIK3R5 PILRA PKD2 PKMYT1 PKNOX2 PLA2G5 PLAC9 PLD4 PLEK PLEKHO2 PLN PLPP7 PLPPR4 PLSCR4 PLXDC2 PLXNC1 PMP22 PODN POLE POLQ POLR1A POLR3A POPDC2 POU2F1 PPM1G PPM1M PPME1 PPP1R14A PPP6R3 PPRC1 PRAM1 PRC1 PRCD PRDM6 PRELP PRICKLE1 PRKCSH PRKG1 PRND PROSER1 PRPF19 PRR5L PRRC2A PRRX1 PTBP1 PTCD1 PTCRA PTGDS PTGER4 PTGES2 PTGIR PTH1R PTPN22 PTPRC PTPRD PTPRO PUS1 RAB32 RAB33A RAB44 RAB8B RAD54L RAI2 RAMP2 RAMP3 RANBP3L RAP1A RARRES2 RASGEF1B RASGRF2 RASGRP2 RASGRP4 RASL12 RASSF2 RBM14 RBM15B RBM28 RBMS3 RBP5 RCAN2 RCBTB2 RCCD1 RCSD1 RECK RECQL4 REM1 RERG RETN RFLNB RFTN2 RGCC RGL1 RGS1 RGS10 RGS13 RGS18 RGS5 RGS9 RHEX RHOJ RNASE6 RNF122 ROBO2 RREB1 RRP12 RRS1 RUBCNL RUNX1T1 S100B S1PR1 S1PR4 SACK1G SACK1H SAFB SAMD1 SAMD3 SAMSN1 SAPCD2 SASH3 SCARF2 SCGB1A1 SCIMP SCN2B SCN4B SCN7A SCT SDC2 SELENOP SELP SELPLG SEMA5A SERPING1 SESN1 SF3B2 SF3B4 SFRP4 SGCA SGCD SGCG SGIP1 SH2D1A SH2D3C SH3BGRL SIGLEC14 SIGLEC7 SIGLEC9 SIRPB2 SIT1 SLA SLC25A10 SLC2A9 SLC40A1 SLC66A3 SLC7A1 SLC7A7 SLC9A9 SLCO2B1 SLIT2 SLIT3 SMARCD1 SMCO3 SMG5 SMG7 SMIM3 SMIM43 SMOC2 SMPD4 SNRNP200 SNRPA SNX20 SNX3 SPAG5 SPARC SPARCL1 SPI1 SPN SPON1 SPRED1 SPTBN2 SRGN SRPX SRRT SRSF1 SSC5D SSPN SSRP1 ST6GALNAC5 ST6GALNAC6 STAP1 STARD8 STK17A STK17B STON1 STX11 STX12 SUDS3 SUGCT SVEP1 SYDE1 SYNC SYNDIG1 SYNPO SYNPO2 TACC3 TAF4 TAGAP TAGLN TARDBP TARS2 TASL TBC1D10C TBX2 TBX4 TBX5 TCEAL1 TCEAL7 TCF21 TCF4 TCOF1 TEDC2 TEK TESPA1 TFEC TGFB1I1 TGFB3 TGFBR2 THSD1 THY1 TICRR TIMELESS TIMP2 TIMP3 TIPE2 TIPE3 TLR10 TLR4 TLR7 TM6SF1 TM9SF4 TMEM119 TMEM130 TMEM132E TMEM200A TMEM204 TMEM236 TMEM273 TMEM35B TMEM47 TMSB4X TNFAIP8 TNFSF12 TNFSF13B TNFSF8 TOMM40 TONSL TPK1 TPSAB1 TPSB2 TPST2 TRAF2 TRAT1 TREM2 TREML1 TRIM22 TRIM28 TRPV2 TSHZ3 TSPAN18 TSPAN2 TSPAN4 TUBA1A TXNDC15 TXNIP TYROBP UBAP2 UBAP2L UBE2O UGGT1 UNC45B UNC5C VARS1 VCAM1 VEGFD VGLL3 VIM VSIG4 VSIR VSTM4 WAS WBP1L WDR5 WFDC1 WIPF1 WNT2 XPNPEP2 XPO5 YPEL5 ZBTB12 ZCCHC24 ZEB1 ZEB2 ZFPM2 ZMYND19 ZNF25 ZNF385D ZNF423 ZNF441 ZNF521 ZNF687 ZNF846
Column: 12890_2022_2215_MOESM2_ESM.xlsx-Co-expressed_genes_with_LINC021-mRNAsig
Caption: of genes in the post-transcriptional level. A total of 990 genes were co-expressed with LINC02**1**  Additional file 2

Genes (439): A2M ABI3BP ACKR1 ACTA2 ACTG2 ADAMTS8 ADAMTSL2 ADGRF5 ADH1B AEBP1 AGER AGR3 AIF1 ALOX5 ALOX5AP ALPL ANGPTL2 ANTXR1 AOC3 APOC1 APOD APOH AQP1 AQP4 ARHGAP31 ARHGDIB ARHGEF6 ASPN ATP13A4 BGN BICC1 BMP3 BTK C16orf89 C1QA C1QB C1QC C1R C1S C1orf116 C1orf162 C3 C3AR1 C4BPA C7 CALCRL CALD1 CAV1 CAVIN1 CAVIN2 CCDC8 CCDC80 CCL13 CCL17 CCL18 CCL19 CCL2 CCL21 CCL22 CCN1 CCN2 CCN5 CCR2 CCR7 CD1A CD1C CD1E CD2 CD207 CD27 CD37 CD4 CD48 CD52 CD53 CD69 CD74 CD79A CD79B CDH11 CEACAM6 CFD CH25H CHIT1 CHRDL1 CILP CILP2 CIMIP1 CLDN18 CLEC10A CLEC3B CLEC4A CLIC5 CNN1 COL10A1 COL12A1 COL14A1 COL15A1 COL16A1 COL1A1 COL1A2 COL3A1 COL5A1 COL5A2 COL6A2 COL6A3 COL8A1 COL8A2 COLEC12 COMP COX7A1 CPA3 CPVL CPXM2 CRABP2 CSF1R CST1 CST6 CTHRC1 CTSE CTSH CTSK CX3CL1 CXCL12 CXCL13 CXCL14 CXCL17 CXCR4 CYBB CYBRD1 CYP1B1 CYP27A1 CYP4B1 CYS1 DAB2 DCN DEPP1 DES DKK3 DMBT1 DOK2 DPP4 DPT ECM2 EDIL3 EDN1 EDNRA EFEMP1 ELN EMILIN1 EVI2A EVI2B F13A1 FABP3 FABP4 FAP FBLN1 FBLN2 FBLN5 FBN1 FCER1A FCGBP FCGR3A FCMR FDCSP FGF7 FGL2 FHL1 FIBIN FILIP1L FMO2 FMO3 FMOD FN1 FNDC1 FOLR1 FOLR2 FOSB FOXF2 FOXQ1 FPR3 FRZB FSTL1 GAS6 GAS7 GGTLC1 GIMAP4 GIMAP6 GIMAP7 GJA1 GJA5 GLIPR2 GLS GLT8D2 GMFG GPC3 GPNMB GPR183 GPR34 GUCY1A1 GYPC GZMK HBB HCK HEPH HHLA2 HLA-DMA HLA-DMB HLA-DOA HLA-DOB HLA-DPA1 HLA-DPB1 HLA-DQA1 HLA-DQA2 HLA-DQB1 HLA-DQB2 HLA-DRA HLA-DRB1 HLA-DRB5 HMCN1 HOPX HPGD HPGDS HSD11B1 HSD17B6 HSPB6 HTRA1 HTRA3 ICAM1 IFT57 IGFBP4 IGFBP7 IGLL5 IGSF6 IL33 IL7R INHBA INMT IRAG1 IRF8 ISLR ISM1 ITGA11 ITGA8 ITGB2 ITGB6 ITGBL1 ITM2A JAML JCHAIN KCNJ15 KCTD12 KLRB1 LAMA2 LAMP5 LAPTM5 LBH LCP1 LHFPL6 LMOD1 LOXL1 LRRC15 LRRC17 LRRC32 LRRK2 LRRN4 LSP1 LST1 LTB LTBP1 LTBP2 LTF LUM LY86 LYZ MAMDC2 MAOB MARCO MATN3 MCEMP1 MEOX2 MFAP2 MFAP4 MGP MMP11 MMP13 MMP2 MMP28 MMP7 MNDA MOXD1 MPEG1 MRC1 MRC2 MS4A1 MS4A15 MS4A4A MS4A6A MS4A7 MSR1 MSRB3 MXRA5 MXRA8 MYH11 MYL9 MYLK MZB1 NAPSA NBL1 NCF2 NCF4 NDN NDNF NKD2 OGN OLFML1 OLFML2B OLFML3 OLR1 OMD PCOLCE PDGFRA PDGFRB PDLIM3 PDPN PEBP4 PID1 PIGR PLAAT4 PLAC9 PLAT PLEK PLN PLXDC2 PLXNC1 PMP22 PODN POSTN PPP1R14C PRELP PRRX1 PTGDS PTGER4 PTGIS PTPN13 PTPRC RAI2 RARRES1 RARRES2 RASL12 RASSF2 RCAN2 RGCC RGL1 RGS1 RNASE1 RNASE6 ROS1 RRAD S100A4 S100B S1PR1 SASH3 SCARF2 SCGB1A1 SCGB3A1 SCGB3A2 SCN7A SCTR SDC2 SELENOP SELL SELPLG SERPINF1 SERPING1 SFRP2 SFRP4 SFTA2 SFTPA1 SFTPA2 SFTPB SFTPC SFTPD SGCA SHISA3 SLC1A7 SLC34A2 SLC40A1 SLC60A1 SLCO2B1 SLIT2 SLIT3 SLPI SMOC2 SPARC SPARCL1 SPI1 SPOCK2 SPON1 SRGN SSC5D SSPN SUSD2 SVEP1 TAGLN TBX4 TBX5 TCF21 TGFB3 THBS1 THBS2 THY1 TIMP2 TIPE2 TLR4 TMEM100 TMEM119 TMEM130 TMEM204 TMEM273 TMEM47 TNC TNFRSF17 TNS1 TPPP3 TPSAB1 TPSB2 TREM2 TRIM22 TUBA1A TXNIP TYROBP VCAM1 VCAN VEGFD VSIG4 WIF1 WNT2 ZCCHC24
Column: 12890_2022_2215_MOESM3_ESM.xlsx-Up-regulation-Unnamed_0
Caption: Based on the median expression of LINC0**2**  Additional file 3

Genes (19): AKR1B10 AURKA AURKB CDC20 DSP FGA FGL1 FOXM1 HMGA1 KIF2C MAGEA3 MAGEA6 MYBL2 PRAME SPAG5 TPX2 TROAP TXNRD1 UBE2C
Column: 12890_2022_2215_MOESM3_ESM.xlsx-Down-regulation-Unnamed_0
Caption: Based on the median expression of LINC0**2**  Additional file 3

Paper: PMC9650865
